Paper: PMC8379501
Gene lists read by software from the paper's tables and supplementary files (Rummagene). Names were converted to human gene symbols, whatever the organism studied; row order is not kept.

Column: main.nxml--SYMBOL
Caption: brain function and plasticity (selected target genes with relative previous evidence are shown in **Table 2**)  Bioinformatic selection of miR-9-5p predicted targetsDRD2ELAVL1GSK3βNTRK3RESTSIRT1SORT1
Genes (6): DRD2, ELAVL1, NTRK3, REST, SIRT1, SORT1
